Paper: PMC3344278
Gene lists read by software from the paper's tables and supplementary files (Rummagene). Names were converted to human gene symbols, whatever the organism studied; row order is not kept.

Column: ijms-13-05254.nxml--Target
Caption: (by Circadian Technologies Ltd). A brief summary of their main properties is reported in **Table 2**  Brief summary of phage derivatives in clinical evaluationIGF1REGFRVEGFR2VEGFR3VEGFC
Genes (5): EGFR, FLT4, IGF1R, KDR, VEGFC
